Paper: PMC3319986
Source: Rummagene, which extracts columns of genes from supplementary tables. Genes are given as human symbols even where the study used another organism, and not in the table's order.

Column: TSWJ2012-616430.nxml--Sample
Caption: In **Table 9**  Activity concentrations of 238U and 234U isotopes and their uncertainties (in parenthesis) and AR (234U/238U) for fish samples from San Marcos Dam. Samples were collected in 2005F1F2F3F4F5F6F8F9F10F12F13F15F16
Genes (8): ATP5PF, F8, F2, F9, F5, F12, F10, F3
